Paper: PMC7039106
Source: Rummagene, which extracts columns of genes from supplementary tables. Genes are given as human symbols even where the study used another organism, and not in the table's order.

Column: ol-19-03-2446.nxml--Gene
Caption: on mutations in pulmonary carcinoids was examined, and available clinical information was summarized in **Table III**  Gene mutation analysis of pulmonary carcinoids from previously published literaturep53RbMEN1K-ras3p149pELAVL4ELAVL5PI3Kc-MetBRAFSMAD4KRASEGFRGNASKITPTENKDRERBB4APCFGFR1METRETERBB2HNF1ASMOSMARCB1IDH1PDGFRAABL1
Genes (21): CDK4, CDK6, EGFR, ERBB2, ERBB4, FGFR1, FGFR2, IGF1R, JAK2, KDR, KIT, MAP2K1, MET, NF1, NOTCH1, PDGFRA, PTCH1, RB1, SMO, TSC1, TSC2

Column: ol-19-03-2446.nxml--Gene_Chromosome
Genes (22): ABL1, APC, BRAF, EGFR, ELAVL4, ERBB2, ERBB4, FGFR1, GNAS, HNF1A, IDH1, KDR, KIT, KRAS, MEN1, MET, PDGFRA, PTEN, RET, SMAD4, SMARCB1, SMO
